Paper: PMC7028463
Source: Rummagene, which extracts columns of genes from supplementary tables. Genes are given as human symbols even where the study used another organism, and not in the table's order.

Column: v1.xml-Table_4-Unnamed_0
Genes (9): CCL17 CCL2 CRP IL10 IL2 IL4 IL5 IL6 VEGFD
